Gene lists read by software from the paper's tables and supplementary files (Rummagene). Names were converted to human gene symbols, whatever the organism studied; row order is not kept.

Genes (21): BCL3, BTK, CCL2, CD14, CD80, CFLAR, CXCL8, EGFR, HRAS, HSPA1A, HSPD1, IFNG, IL1A, IRAK1, JUN, MAPK8IP3, PSIP1, PTGS2, RHOA, TIFA, TLR2
Column: 12859_2021_Article_4100.nxml--Gene_Symbol
Caption: in the literature to be associated with lung cancer or lung function diseases (Table **3**)  Confirmation of the associations of 21 selected genes with lung cancer/or lung function by literature reviewing in PubMed with keywords ((“Lung Cancer” OR “Lung Function”) AND “name of each selected gene”) in the title and abstract fieldsCFLARTIFAHRASIRAK1CD14BTKMAPK8IP3IFNGJUNIL1ACD80PSIP1PTGS2BCL3HSPA1ARHOACCL2CXCL8HSPD1TLR2EGFR

Paper: PMC7992940
